Paper: PMC11566006
Gene lists read by software from the paper's tables and supplementary files (Rummagene). Names were converted to human gene symbols, whatever the organism studied; row order is not kept.

Column: media-2.xlsx-Sheet1-Unnamed_1
Genes (2326): AACS, AAMDC, AASS, ABCA10, ABCA5, ABCA8, ABCA9, ABCC4, ABCC5, ABCC6, ABCD2, ABCG1, ABHD12, ABHD18, ABHD2, ABHD5, ABI3BP, ABL1, ABL2, ACACA, ACACB, ACADL, ACADM, ACAP1, ACAP2, ACBD6, ACER2, ACIN1, ACKR3, ACO1, ACO2, ACOX1, ACSL1, ACSL3, ACSL4, ACSM5, ACSS2, ACSS3, ACTA2, ACVR1B, ACVR1C, ACVR2A, ACYP2, ADAM15, ADAM17, ADAM33, ADAM9, ADAMTS1, ADAMTS15, ADAMTS18, ADAMTS2, ADAMTS5, ADAMTS6, ADAMTSL1, ADAMTSL4, ADAP2, ADARB1, ADCY3, ADCY5, ADCY6, ADCY7, ADCY9, ADD3, ADGRA3, ADGRB3, ADGRD1, ADGRE2, ADGRG1, ADGRG2, ADGRL3, ADH1B, ADH5, ADIPOQ, ADK, ADNP2, ADPGK, ADRA1A, AEBP1, AFAP1, AFAP1L1, AFDN, AFF4, AFTPH, AGAP3, AGBL3, AGBL4, AGL, AGO4, AGPAT2, AGPAT3, AHCTF1, AHCYL1, AHCYL2, AIF1L, AIFM2, AIG1, AK2, AKAP1, AKAP10, AKAP12, AKAP19, AKAP7, AKR1C1, AKR1C2, AKR1C3, AKT2, ALCAM, ALDH1L1, ALDH2, ALDH4A1, ALG13, ALK, ALPK1, ALPK3, ALS2, AMD1, AMOTL2, AMPH, ANAPC5, ANGPTL1, ANGPTL2, ANGPTL4, ANK2, ANK3, ANKFY1, ANKH, ANKLE2, ANKRD12, ANKRD26, ANKRD27, ANKRD29, ANKRD30A, ANKRD36, ANKRD36C, ANKS1B, ANO1, ANO10, ANO2, ANO6, ANP32A, ANPEP, ANXA2, ANXA3, ANXA5, AOC3, AOPEP, AP1B1, AP1S2, AP1S3, AP2A2, AP3B1, AP3S1, APBA1, APC, APCDD1, APH1B, APIP, APLP2, APMAP, APOD, APOE, APOL3, APOL6, APPBP2, APPL1, AQP1, AQP7, AQP7B, AR, ARAP1, ARAP3, ARB2A, ARCN1, ARF1, ARFGEF1, ARFGEF2, ARFIP1, ARGLU1, ARHGAP12, ARHGAP21, ARHGAP22, ARHGAP24, ARHGAP5, ARHGEF10L, ARHGEF11, ARHGEF15, ARHGEF17, ARHGEF18, ARHGEF26, ARHGEF6, ARID1A, ARID2, ARID3A, ARID4A, ARID5B, ARL14EP, ARL8B, ARMC2, ARMH3, ARNT, ARRB1, ARRB2, ARRDC3, ARSB, ASAP2, ASPH, ASXL2, ATAD2B, ATF6, ATG10, ATG13, ATG14, ATG16L2, ATG7, ATL3, ATN1, ATOH8, ATOSA, ATP10A, ATP13A3, ATP1A2, ATP2A2, ATP2B4, ATP2C1, ATP5F1E, ATP5MC2, ATP6V0A1, ATP6V0A2, ATP6V0D1, ATP6V1A, ATP6V1D, ATP6V1H, ATP8A1, ATP9A, ATP9B, ATR, ATRN, ATXN10, ATXN3, ATXN7L1, AVL9, AVPR1A, AXL, AZI2, AZIN1, B3GALNT2, B3GALT1, B4GALT1, BANK1, BANP, BASP1, BATF, BAZ2A, BAZ2B, BBS9, BCAM, BCAT1, BCKDHB, BCL11B, BCL2L13, BCL6, BET1, BGN, BHLHE40, BHMT2, BICC1, BICRAL, BIN2, BIN3, BLCAP, BLTP3B, BLVRB, BMAL1, BMERB1, BMP6, BMPR2, BNIP3L, BOC, BOD1L1, BPHL, BPTF, BRD4, BRD7, BRWD3, BTAF1, BTBD1, BTF3, BTK, BTN3A1, C14orf180, C17orf58, C19orf12, C1QB, C1QC, C1R, C1S, C1orf198, C1orf52, C2CD2, C2CD5, C3, C5AR1, C5AR2, C6, C6orf62, C8orf34, C9orf72, CA4, CAB39, CAB39L, CABLES1, CACNA1C, CACNA1H, CACNA2D1, CACUL1, CALCOCO1, CALU, CAMK4, CAMTA1, CAP1, CAP2, CAPN7, CAPS2, CAPZA2, CAPZB, CARD11, CARMIL1, CARS1, CASK, CASKIN2, CASP8, CAT, CAV2, CBFB, CC2D2A, CCDC102B, CCDC107, CCDC125, CCDC146, CCDC149, CCDC178, CCDC18, CCDC50, CCDC6, CCDC69, CCDC80, CCDC85B, CCDC88C, CCDC92, CCDC93, CCL5, CCN1, CCN2, CCN5, CCNH, CCNI, CCNL2, CCNT2, CCNYL1, CCSER2, CD109, CD14, CD151, CD163, CD163L1, CD164, CD2, CD226, CD247, CD248, CD300LG, CD320, CD4, CD46, CD58, CD6, CD84, CD86, CD93, CDADC1, CDC14B, CDC27, CDC37, CDC37L1, CDC42EP3, CDC42SE1, CDH12, CDH20, CDH5, CDH6, CDHR3, CDK15, CDK19, CDKL1, CDKN1C, CDO1, CDON, CDR2, CDS2, CEBPB, CELF1, CELF2, CENPP, CEP128, CEP170, CEP192, CEP350, CEP57L1, CEP68, CEPT1, CFAP298-TCP10L, CFAP69, CFAP70, CFD, CFDP1, CFLAR, CHCHD3, CHD6, CHD7, CHD9, CHFR, CHIC2, CHL1, CHN1, CHP1, CHRDL1, CHST3, CHSY3, CIDEA, CIDEC, CIITA, CILP, CIRBP, CIRSR, CLEC14A, CLEC1A, CLIP1, CLMP, CLSTN2, CLTA, CLTC, CLU, CMKLR1, CMSS1, CMTM6, CMTM8, CNN3, CNOT1, CNR1, CNST, CNTN3, CNTN4, CNTRL, COBL, COL12A1, COL13A1, COL14A1, COL16A1, COL1A1, COL1A2, COL25A1, COL3A1, COL4A1, COL5A1, COL5A3, COL6A3, COL8A1, COLEC12, COLGALT1, COMMD10, COP1, COPG2, CORO1A, CORO1C, CORO2B, COX4I2, COX5B, COXFA4L2, CPA3, CPD, CPEB3, CPED1, CPLANE1, CPSF6, CPVL, CR1, CRADD, CRBN, CREB1, CREB3L2, CREB5, CREBBP, CREBRF, CREG1, CRISPLD2, CRK, CRY1, CRY2, CRYAB, CRYBG1, CRYL1, CSAD, CSDE1, CSF1R, CSF3R, CSGALNACT1, CSGALNACT2, CSMD1, CSNK1A1, CSNK1G3, CSRP1, CTDSPL, CTIF, CTNNA3, CTNNB1, CTNNBIP1, CTNNBL1, CTSB, CTSC, CTSK, CTSL, CTSS, CTSZ, CTTN, CUEDC1, CUL3, CUTC, CUX1, CXCL12, CXCR4, CYB5A, CYB5R4, CYBRD1, CYFIP1, CYFIP2, CYGB, CYP20A1, CYP4B1, CYREN, CYRIA, CYTH4, CYTIP, CYYR1, DAAM1, DAB1, DAB2, DAB2IP, DAPK2, DBN1, DCAF10, DCBLD1, DCBLD2, DCLK1, DCN, DCP2, DCTN4, DCUN1D4, DDI2, DDIT4, DDR2, DDX21, DDX24, DDX3X, DDX5, DDX6, DDX60L, DECR1, DENND1A, DENND4B, DENND4C, DENND5B, DENND6A, DEPP1, DEPTOR, DERA, DGAT1, DGAT2, DGKI, DGLUCY, DHDDS, DHX9, DICER1, DIDO1, DIP2B, DIPK1A, DIPK2B, DLD, DLG1, DLG2, DLGAP4, DLST, DMD, DMGDH, DMXL1, DMXL2, DNAAF9, DNAH6, DNAJC13, DNAJC3, DNAJC7, DNHD1, DNM2, DNM3, DNMT3A, DOCK7, DOP1B, DPEP2, DPP4, DPP8, DPY19L2, DPYSL3, DRAM2, DSCAML1, DSE, DST, DUSP1, DUSP16, DUSP22, DYNC2H1, DYNC2LI1, DYNLT1, DYSF, EBF1, EBF3, ECHDC1, ECHDC2, ECHDC3, ECM2, ECPAS, EDARADD, EDIL3, EDNRA, EDNRB, EEA1, EEF2K, EFCAB13, EFCAB14, EFEMP1, EFHC1, EFNB2, EFR3A, EGFL7, EGR1, EHBP1, EHD4, EID1, EIF1AX, EIF2AK2, EIF2AK4, EIF2B3, EIF3K, EIF4A2, EIF4EBP2, EIF5B, ELAPOR2, ELF2, ELL, ELMOD3, ELN, ELOVL5, ELOVL6, EMC3, EML1, EML4, EMP1, EMSY, ENOSF1, ENOX1, ENPEP, ENPP1, ENPP3, ENTPD1, EOGT, EP300, EPB41L2, EPB41L3, EPB41L4B, EPB41L5, EPC1, EPC2, EPHA3, EPHA4, EPHX1, EPM2A, EPS15, EPSTI1, ERBB4, ERGIC1, ERI2, ERMP1, ERO1B, ERP44, ESR1, ESYT2, ETFA, ETFDH, ETNK1, EVC2, EVI5, EXOC4, EXT1, EXTL3, EYA2, EYS, F10, F13A1, F8, FAM114A1, FAM117B, FAM120A, FAM135A, FAM13A, FAM13B, FAM162B, FAM199X, FAM20A, FAM219B, FAM76A, FAM89A, FAM91A1, FAR1, FAR2, FARP2, FASN, FAT1, FAT4, FBLN1, FBLN2, FBLN5, FBN1, FBXL20, FBXO11, FBXO31, FBXO33, FBXW11, FBXW8, FCER1G, FCHO2, FDPS, FERMT2, FGD2, FGD3, FGF1, FGF13, FGF14, FGF2, FGF7, FGFR1, FGGY, FGL2, FHL1, FHL5, FHOD3, FIG4, FILIP1L, FKBP15, FKBP5, FKBP9, FLNB, FLOT1, FLRT2, FLT1, FMNL2, FN1, FNDC1, FNDC3B, FOCAD, FOLR2, FOXN2, FOXO1, FOXO3, FPR3, FREM1, FRMD4A, FRMD6, FRS2, FSTL1, FSTL3, FTL, FTO, FUT8, FZD4, G0S2, G3BP2, GAB1, GAB2, GABARAPL1, GABPB1, GABRE, GAK, GALC, GALNT1, GALNT11, GALNT13, GALNT17, GALNT18, GALNT2, GAPVD1, GAS1, GASK1B, GATA2, GBE1, GCLC, GCLM, GCNT1, GDAP2, GDI2, GDPD5, GFPT1, GFPT2, GFRA2, GGNBP2, GGTA1, GHR, GIMAP7, GIMAP8, GIT2, GJA4, GJC1, GLB1, GLCCI1, GLIPR2, GLRX, GLS, GLUL, GLYAT, GNA12, GNA13, GNAI3, GNB4, GNG11, GNG12, GNLY, GNS, GOLGA8A, GOLM2, GPAM, GPAT3, GPATCH11, GPATCH2, GPATCH2L, GPBP1L1, GPC3, GPC6, GPD1, GPD1L, GPHN, GPIHBP1, GPR107, GPR137B, GPR155, GPR180, GPR183, GPRC5A, GPSM2, GPT2, GPX4, GRAMD1B, GRB2, GREB1L, GRID1, GRIK2, GRIP1, GRK2, GRK3, GRN, GSAP, GSDMB, GSK3B, GSTP1, GTF2E2, GTF2F2, GTF2I, GUCY1A1, GULP1, GYG2, H2AJ, H3-3A, HACD2, HADH, HADHB, HAS2, HAVCR2, HCK, HDAC4, HDC, HDGFL3, HDLBP, HEATR3, HEATR5B, HEBP2, HECTD2, HECTD4, HERPUD1, HES4, HEXB, HGSNAT, HIBCH, HIF1A, HIF3A, HINT1, HIP1R, HIVEP3, HK2, HLA-DMB, HLCS, HMCN2, HMGN3, HNMT, HNRNPC, HNRNPD, HNRNPDL, HNRNPR, HNRNPU, HNRNPUL1, HOOK2, HOOK3, HP1BP3, HPGD, HPGDS, HS2ST1, HS6ST1, HSD17B4, HSDL2, HSP90AA1, HSP90B1, HSPA12A, HSPB7, HSPBAP1, HTRA1, HTRA3, HUNK, HYAL2, HYCC1, HYCC2, ICAM2, ID1, ID2, ID4, IDH1, IER2, IFI27, IFI44L, IFT140, IGF1, IGF2BP2, IGFBP2, IGFBP6, IGSF21, IHO1, IKZF3, IL13RA1, IL16, IL1R1, IL1RAPL1, IL32, IL6R, IL6ST, IL7R, ILK, ILRUN, IMMP2L, INSYN2B, INTS6L, INTU, IP6K1, IP6K2, IRAG1, IRF8, IRS2, ISLR, IST1, ITFG1, ITGA11, ITGA4, ITGA5, ITGA6, ITGA7, ITGAL, ITGAM, ITGAV, ITGB1BP1, ITGB2, ITGB5, ITGBL1, ITIH5, ITM2A, ITPR2, ITSN2, JADE1, JAM2, JCAD, JHY, JUN, JUND, KANK1, KANK3, KANK4, KANSL1L, KAT2B, KATNAL1, KATNAL2, KAZN, KCMF1, KCNAB1, KCNAB2, KCNB1, KCNB2, KCND2, KCNE1, KCNE4, KCNIP2, KCNT2, KCTD20, KCTD3, KDM2A, KDM3B, KDR, KHDRBS2, KIAA0825, KIAA1328, KIAA1549, KIAA1958, KIDINS220, KIF13A, KIF16B, KIF1B, KIF21A, KIF26B, KIT, KLB, KLF15, KLHDC1, KLHL23, KLHL24, KLHL29, KLHL5, KMT2C, KPNA4, KPNA5, KREMEN1, KYNU, L2HGDH, L3MBTL4, LACTB, LAMA2, LAMA4, LAMB2, LAMC1, LARP1, LARP4, LARP4B, LASP1, LATS1, LATS2, LCK, LCLAT1, LCOR, LCORL, LDAH, LDLRAD3, LDLRAD4, LENG8, LEO1, LEP, LEPROTL1, LGALS12, LGI4, LGMN, LGR4, LILRB5, LIMA1, LIMCH1, LIMS1, LIMS2, LIN7A, LINC02798, LINGO2, LMBR1, LMBRD1, LMOD1, LNPEP, LNX1, LONRF1, LOXL2, LPAR1, LPCAT2, LPGAT1, LPIN1, LPL, LRCH3, LRIG3, LRP1, LRP4, LRP6, LRRC8B, LRRIQ3, LRRN3, LSP1, LSS, LTBP2, LTBP3, LTBP4, LUM, LURAP1L, LUZP1, LVRN, LYPLAL1, LYVE1, MACROD2, MACROH2A1, MACROH2A2, MAFB, MAGI2, MAGI3, MAGT1, MAMDC2, MAMLD1, MAN1A1, MAN1A2, MAOA, MAP2K1, MAP2K6, MAP3K13, MAP3K14, MAP3K2, MAP3K3, MAP3K4, MAP3K8, MAP4, MAP4K3, MAP7D3, MAPK8IP3, MAPKAP1, MAPRE2, MAPT, MARCHF1, MARCHF6, MARCHF7, MARCHF8, MARCO, MARF1, MARK2, MAST2, MAST4, MATN2, MB21D2, MBD2, MBNL2, MBOAT1, MCCC1, MCCC2, MCF2L, MDFIC, MDH1, MDM2, MDM4, ME1, ME2, ME3, MED12L, MED13L, MEDAG, MEF2D, MEGF9, MEIS1, MELTF, MEOX1, MERTK, MEST, METTL15, MFAP4, MFAP5, MFSD1, MGP, MGST1, MGST2, MICAL2, MICAL3, MICU1, MICU2, MICU3, MID1, MIER1, MIPOL1, MIS18BP1, MKLN1, MKNK1, MKRN2OS, MLLT10, MLPH, MLXIPL, MMD, MME, MMP2, MMRN2, MNAT1, MOB1A, MOB1B, MOB3A, MOB3B, MOCS1, MORC3, MORC4, MORF4L1, MPEG1, MPP1, MPP7, MPPED2, MPZL1, MRAS, MRC1, MRC2, MREG, MRTFA, MS4A2, MS4A6A, MSH3, MSL2, MSR1, MT1M, MTERF1, MTF2, MTHFD1, MTIF3, MTM1, MTMR10, MTMR12, MTMR14, MTMR2, MTMR3, MTMR6, MVB12B, MXD4, MXRA7, MXRA8, MYBL1, MYCBP2, MYH11, MYL9, MYLIP, MYO5A, MYO5C, MYO9A, MYRIP, N4BP1, NAA50, NAALADL2, NABP1, NAGK, NAIP, NAP1L1, NAP1L4, NAV2, NBAS, NBDY, NBN, NBPF14, NCEH1, NCF2, NCF4, NCKAP5, NCOA1, NCOA4, NCOA7, NDEL1, NDFIP2, NDRG2, NDUFAF6, NDUFS4, NECTIN2, NECTIN3, NEDD4, NEDD4L, NEGR1, NEK1, NEK7, NEMF, NET1, NF1, NFASC, NFATC1, NFE2L2, NFIA, NFIC, NFIX, NFKBIZ, NHERF2, NHLRC3, NHS, NID2, NIPAL2, NIPSNAP3B, NKAIN2, NKG7, NLGN1, NMD3, NMNAT2, NNT, NOD1, NOP58, NOSTRIN, NOTCH3, NOTCH4, NOVA1, NOX4, NPAS3, NPC2, NPEPPS, NPL, NPLOC4, NPY1R, NQO2, NR2C2, NR2F2, NR3C2, NR4A1, NR4A3, NR5A2, NRCAM, NRG2, NRIP1, NSD3, NSF, NSUN6, NT5C2, NT5DC1, NTN4, NTRK2, NUAK1, NUBPL, NUDT4, NUFIP2, NUMB, NUP160, NUP214, OAF, ODF2L, OGA, OGFRL1, OGT, OPHN1, OPRM1, OPTN, ORC2, ORMDL1, OSBPL9, OSR2, OSTF1, OTUD7B, OTULINL, OXCT1, OXR1, P2RX1, P2RY14, P4HA1, PABPC4, PACS1, PACS2, PAFAH1B2, PAIP2, PAK1, PAK2, PAK3, PALM, PALS1, PAM, PAMR1, PAPOLA, PAPSS2, PAQR3, PARD3, PARP15, PAWR, PBX1, PBX4, PC, PCBP2, PCCA, PCDH9, PCK1, PCLO, PCNX4, PCOLCE, PCOLCE2, PCSK5, PCSK6, PDCD6IP, PDE11A, PDE1A, PDE1C, PDE2A, PDE3B, PDE4A, PDE4D, PDE4DIP, PDE8A, PDGFB, PDGFC, PDGFD, PDGFRA, PDGFRL, PDHX, PDIA3, PDK3, PDK4, PDXK, PDZRN3, PDZRN4, PEAK1, PEBP1, PECR, PEPD, PER1, PER2, PER3, PEX14, PFKFB1, PFKFB3, PGCKA1, PGK1, PGM1, PGM3, PGM5, PHF14, PHF20L1, PHF3, PHKA2, PHKB, PHLDB1, PHLDB2, PHLPP1, PI16, PI4KA, PIAS1, PIAS2, PIEZO1, PIGX, PIK3AP1, PIK3R1, PIK3R6, PIKFYVE, PIP5K1B, PIR, PISD, PITPNA, PITPNM2, PKD1L2, PKD2, PLA2G2A, PLA2G6, PLA2R1, PLAAT3, PLAC9, PLAGL1, PLCB4, PLCE1, PLCG1, PLD3, PLEC, PLEK, PLEKHA1, PLEKHA5, PLEKHA7, PLEKHB2, PLEKHG5, PLEKHM3, PLEKHO1, PLGRKT, PLIN1, PLIN2, PLIN4, PLIN5, PLOD2, PLPP3, PLTP, PLVAP, PLXNA4, PMEPA1, PNISR, PNN, PNPLA2, PNPLA7, PNPLA8, PNRC1, PODN, PODXL, POLA1, POLI, POLK, POLR2A, POLR2B, POM121, POR, POSTN, POU2F1, POU2F2, PPA1, PPA2, PPARA, PPCDC, PPDPF, PPFIBP2, PPIG, PPIL4, PPIP5K2, PPL, PPM1D, PPM1H, PPM1L, PPP1R12B, PPP1R13B, PPP1R14A, PPP1R2, PPP1R9A, PPP2R1B, PPP2R2A, PPP2R2B, PPP2R3A, PPP2R3C, PPP2R5E, PPP3CB, PPP4R1, PPP4R3A, PRDM1, PRDX6, PRELID2, PRELP, PRG4, PRICKLE2, PRIM2, PRKAA1, PRKAR2A, PRKAR2B, PRKCQ, PRKD2, PRKD3, PRKN, PRMT7, PROCR, PRPF18, PRPF40A, PRR16, PRRC2B, PRSS23, PSEN1, PSIP1, PSMA1, PSMD1, PSMD8, PSTPIP2, PTGER3, PTGIS, PTGR1, PTGS1, PTPN1, PTPN11, PTPN14, PTPN18, PTPN22, PTPN3, PTPRB, PTPRD, PTPRE, PTPRF, PTPRQ, PTPRS, PTS, PUM1, PWWP3A, PXDC1, PXDN, PXDNL, PYGL, PYHIN1, R3HCC1L, R3HDM2, RAB10, RAB1A, RAB20, RAB27A, RAB27B, RAB28, RAB2A, RAB31, RAB44, RAB6A, RAB7A, RABEP1, RAD23B, RAD54L2, RAF1, RALA, RALGAPA2, RALGPS2, RAMP2, RANBP17, RANBP2, RAPGEF3, RAPGEF4, RARRES2, RASA1, RASA3, RASD1, RASGRP1, RASIP1, RASSF1, RASSF2, RASSF4, RASSF8, RB1, RBL2, RBM17, RBM28, RBM33, RBM47, RBP4, RBPJ, RC3H1, RC3H2, RCAN2, RCBTB2, RCL1, RCN3, RCOR1, RCOR3, RDX, RECK, REEP3, REEP5, RELCH, REPS2, RETREG1, RETSAT, REV3L, RFTN1, RFX7, RGL1, RGL3, RGS13, RGS22, RGS6, RHBDF2, RHEX, RHOBTB3, RHOC, RHOQ, RHOT1, RHOXF1, RIC1, RILPL2, RIMKLB, RLF, RNASE1, RNASEH2B, RNF111, RNF13, RNF135, RNF144B, RNF152, RNF216, RNF217, RNH1, RNLS, RNPC3, RO60, ROBO2, ROBO4, ROCK2, ROR1, RORA, RPAP2, RPGR, RPS6KC1, RPTOR, RRAS2, RRBP1, RREB1, RRN3, RSF1, RSRC1, RSU1, RTN1, RTN3, RUBCN, RUFY1, RUNX3, RYBP, RYR1, RYR3, S100A10, S100A11, S100A13, S100A6, S1PR1, SAA1, SACM1L, SAFB, SAMD3, SAMD4A, SAMD4B, SAT1, SAV1, SBF2, SCAF11, SCAF4, SCAF8, SCAMP1, SCAMP2, SCARA5, SCARB2, SCFD2, SCML1, SCML4, SCN9A, SCP2, SDC2, SDCBP, SDCCAG8, SDK1, SEC11A, SEC23A, SEC24D, SEC31A, SEC63, SEL1L, SELENBP1, SELENOP, SELENOS, SEMA3A, SEMA3C, SEMA3G, SEMA5A, SEMA6A, SEPTIN11, SEPTIN6, SERINC3, SERINC5, SERPINB1, SERPINB6, SERPINF1, SERPING1, SERTAD2, SESN1, SESN3, SESTD1, SETD3, SETD7, SETX, SF1, SGCD, SGCG, SGIP1, SGMS1, SGMS2, SH2D3C, SH3BGRL2, SH3BGRL3, SH3BP2, SH3BP5, SH3GLB1, SH3PXD2B, SH3TC1, SHANK2, SHANK3, SHE, SHISA6, SHOC1, SHPRH, SHROOM4, SHTN1, SIAH1, SIAH2, SIDT1, SIGLEC1, SIGLEC6, SIK2, SIL1, SIPA1L3, SIRPB2, SIRT1, SKAP2, SLC10A7, SLC11A1, SLC12A2, SLC12A6, SLC14A2, SLC16A3, SLC16A7, SLC18A2, SLC18B1, SLC19A2, SLC19A3, SLC22A3, SLC23A2, SLC24A3, SLC25A12, SLC25A13, SLC25A16, SLC25A18, SLC25A24, SLC25A25, SLC25A27, SLC25A33, SLC25A36, SLC26A2, SLC2A3, SLC2A9, SLC30A7, SLC31A2, SLC35D4, SLC35F1, SLC35F5, SLC35G2, SLC36A1, SLC36A4, SLC37A3, SLC38A1, SLC38A11, SLC38A6, SLC38A9, SLC40A1, SLC43A2, SLC49A4, SLC4A4, SLC66A2, SLC6A6, SLC7A2, SLC7A6, SLC7A6OS, SLC8A3, SLC8B1, SLC9A8, SLC9A9, SLF2, SLFN12L, SLFN5, SLIT2, SLIT3, SLTM, SMAD1, SMAD3, SMARCA1, SMARCA2, SMC5, SMG1, SMG6, SMG7, SMIM12, SMIM14, SMIM3, SMOC2, SMS, SMTN, SMURF1, SMURF2, SNCA, SNCAIP, SND1, SNED1, SNTB1, SNX1, SNX10, SNX13, SNX2, SNX30, SNX6, SNX7, SNX8, SOAT1, SOCS2, SOCS3, SORL1, SORT1, SOS1, SOX13, SOX17, SOX18, SOX4, SOX5, SOX6, SP110, SP140, SP3, SPAAR, SPAG16, SPAG17, SPAG9, SPART, SPATA9, SPC25, SPDYE3, SPEN, SPG11, SPG7, SPI1, SPIDR, SPIN1, SPIRE1, SPOCK1, SPOCK2, SPON1, SPON2, SPOP, SPPL3, SPRY2, SPSB1, SPSB4, SPTLC3, SRBD1, SREBF1, SRGAP2, SRGAP2B, SRGAP2C, SRPX, SRPX2, SRRM2, SRSF10, SRSF11, SRSF2, SRSF3, SRSF4, SRSF7, SSB, ST3GAL1, ST3GAL5, ST3GAL6, ST7, ST8SIA1, ST8SIA4, STAB1, STAM2, STARD13, STAT1, STAT3, STAT5A, STAT5B, STAT6, STAU1, STAU2, STEAP4, STK17A, STK24, STK3, STK32B, STK38L, STOX2, STRADB, STRN, STX12, STX2, STX3, STX7, STX8, STXBP5, SUB1, SUCLA2, SUCLG1, SUFU, SUGCT, SULF1, SULF2, SUMF1, SUN1, SUN2, SUPT20H, SUPT3H, SUPT6H, SVEP1, SYK, SYN2, SYNE3, SYNJ1, SYNPO2, SYTL4, TACC2, TAF3, TAFA2, TAGLN, TAMALIN, TANC2, TANGO2, TANK, TARBP1, TASOR2, TASP1, TATDN1, TBC1D15, TBC1D16, TBC1D19, TBC1D22A, TBC1D4, TBC1D5, TBC1D8, TBCD, TBCK, TBK1, TBX15, TBX2, TCAIM, TCF12, TCF20, TCF25, TCF7L2, TEAD1, TEK, TENM1, TENM3, TENM4, TENT2, TENT4B, TERF2IP, TESPA1, TET1, TET2, TET3, TFCP2, TFDP2, TFEC, TFG, TFRC, TGFB1I1, TGFBI, TGOLN2, THBS1, THBS2, THBS4, THEMIS, THEMIS2, THOC1, THRB, TIAL1, TIE1, TIMP1, TIMP2, TIPARP, TLE1, TLK1, TLN2, TLR2, TM4SF1, TM6SF1, TM7SF3, TM9SF2, TM9SF3, TMC8, TMCC1, TMCO4, TMED10, TMEFF2, TMEM117, TMEM120B, TMEM131, TMEM132C, TMEM135, TMEM144, TMEM164, TMEM165, TMEM181, TMEM184B, TMEM204, TMEM263, TMEM44, TMEM59, TMEM64, TMEM65, TMOD1, TNFAIP8, TNFRSF1A, TNFSF10, TNIP1, TNK2, TNKS2, TNN, TNRC18, TNRC6A, TNS1, TNS3, TNXB, TOB2, TOGARAM1, TOM1L1, TOP1, TOP2B, TPCN1, TPD52L1, TPM2, TPO, TPP2, TPPP3, TPR, TPRG1, TPSAB1, TPSB2, TRA2B, TRAF3, TRAF3IP3, TRAK1, TRAPPC8, TRARG1, TRHDE, TRIM13, TRIM14, TRIM24, TRIM33, TRIM38, TRIM44, TRIM56, TRIM66, TRIOBP, TRIP10, TRMT11, TRPC6, TRPS1, TSEN2, TSGA10, TSPAN13, TSPAN15, TSPAN3, TSPAN4, TTBK2, TTC17, TTC19, TTC27, TTC3, TTC38, TTC39B, TTC39C, TTC7B, TTL, TTLL7, TTYH3, TUBB6, TUBGCP3, TULP3, TULP4, TUSC3, TUT4, TUT7, TWIST1, TXK, TXLNG, TXNRD1, TYRO3, TYROBP, UACA, UAP1, UBA6, UBASH3B, UBB, UBE2B, UBE2D3, UBE2E1, UBE2E2, UBE2E3, UBE2G1, UBE2G2, UBE2K, UBE2R2, UBE3A, UBL3, UBQLN1, UBR1, UBR3, UBTD2, UGDH, UGGT2, UGP2, ULK4, UNC5C, UNC93B1, UPF3A, UPP2, URI1, USF3, USP10, USP12, USP24, USP32, USP33, USP34, USP4, USP40, USP45, USP47, USP53, USP54, USP6NL, USP7, USP8, USP9X, UST, VAPA, VAV2, VCAN, VEGFA, VEGFB, VGLL3, VGLL4, VIPR1, VIT, VKORC1L1, VPS13A, VPS26A, VPS35, VPS41, VPS50, VPS8, VRK2, VSIG10, VSIG4, VSIR, VTI1A, VWA5A, VWA8, WAPL, WARS1, WARS2, WASF3, WASHC2A, WASHC2C, WASHC4, WBP1L, WDFY4, WDPCP, WDR19, WDR20, WDR26, WDR36, WDR37, WDR41, WDR44, WDR45B, WDR49, WDR7, WDR70, WDR91, WIPF2, WIPI2, WLS, WNT2B, WSB1, WTAP, WTIP, WWC3, WWP1, WWP2, XAF1, XG, XKR6, XPNPEP3, XPO1, XPO7, XRCC4, XRCC5, XRN2, XYLT1, YAF2, YEATS2, YES1, YIPF4, YPEL5, YTHDC2, YTHDF3, YWHAE, YWHAG, YWHAQ, YWHAZ, YY1AP1, ZBTB1, ZBTB16, ZBTB35, ZBTB7C, ZC2HC1A, ZC2HC1C, ZC3H6, ZCCHC2, ZDHHC11B, ZDHHC21, ZFAND3, ZFAND5, ZFAND6, ZFC3H1, ZFHX4, ZFPM2, ZFX, ZFYVE16, ZFYVE28, ZFYVE9, ZHX2, ZMAT1, ZMIZ1, ZMYM2, ZNF117, ZNF148, ZNF160, ZNF248, ZNF280D, ZNF292, ZNF33A, ZNF366, ZNF385B, ZNF407, ZNF516, ZNF518A, ZNF608, ZNF609, ZNF618, ZNF638, ZNF644, ZNF652, ZNF680, ZNF704, ZNF706, ZNF708, ZNF710, ZNF717, ZNF827, ZNF83, ZNF831, ZNF846, ZNRF1, ZNRF2, ZRANB3, ZSWIM6, ZZEF1

Column: media-7.xlsx-sankha_genes_raw_output_a2_opti-Unnamed_1
Genes (121): ADIPOQ, AGPAT2, AGT, AHR, ASIP, BMP1, BMP2, BMP4, BSCL2, CDKN1A, CEBPA, CEBPB, CEBPD, CELF1, CFD, CISD1, CNTFR, CREB1, CTNNB1, CYP26B1, DDIT3, DLK1, DVL1, E2F1, E2F4, EBF1, EGR2, EPAS1, FAS, FOXC2, FOXO1, FRZB, FZD1, GADD45A, GADD45B, GATA2, GATA3, GDF10, GTF3A, HIF1A, HMGA1, ID3, IGF1, IL6, IL6ST, IRS1, IRS2, KLF15, KLF5, KLF6, KLF7, LEP, LIF, LIFR, LIPE, LMNA, LPIN1, LPIN2, LPIN3, LPL, MBNL1, MEF2A, MEF2C, MEF2D, MIF, NAMPT, NCOA1, NCOA2, NCOR1, NCOR2, NDN, NR1H3, NR2F1, NR3C1, NRIP1, PCK1, PCK2, PLIN1, PLIN2, PNPLA3, PPARA, PPARD, PPARG, PPARGC1A, PRLR, PTGIS, RARA, RB1, RBL1, RBL2, RORA, RXRA, RXRG, SCD, SERPINE1, SFRP4, SLC2A4, SMAD3, SOCS1, SOCS3, SP1, SPOCK1, SREBF1, STAT1, STAT2, STAT3, STAT5A, STAT5B, STAT6, TDG, TET1, TET2, TET3, TGFB1, TRIB3, TWIST1, UCP1, UHRF1, WNT5B, WWTR1, ZMPSTE24
